Paper: PMC9160773
Source: Rummagene, which extracts columns of genes from supplementary tables. Genes are given as human symbols even where the study used another organism, and not in the table's order.

Column: mmc6.xlsx-ST5-Unnamed_5
Caption: clade in the proteomic tree (Figure 2A). These predicted Saccharibacteria phages (n = 344; **Table S5**)  Table S5. Detailed information of 344 vOTUs that belonged to the same clade in the proteomic tree and infected Saccharibacteria, related to Figure 2 and Figure 3
Genes (6): GPANK1, C6orf47, CLIC1, PRB3, MSH5, BAG6

Column: mmc7.xlsx-ST6-Unnamed_5
Caption: (D) The proportions of lysogenic and lytic types for jumbo and non-jumbo viruses. See **Table S6**  Table S6. Detailed information of 391 jumbo phages in OVD, related to Figure 3
Genes (6): F8, F5, F7, F2, ATP5PF, F3
